Paper: PMC8979066
Gene lists read by software from the paper's tables and supplementary files (Rummagene). Names were converted to human gene symbols, whatever the organism studied; row order is not kept.

Column: Table_1.docx-0-Name
Caption: (26). GAPDH was used as an internal reference, and the primers were listed in **Supplementary Table 1**  Primers used in qRT-PCR  Click here for additional data file
Genes (5): FASLG CYLD CD14 GAPDH BOK
